Paper: PMC13731629
Gene lists read by software from the paper's tables and supplementary files (Rummagene). Names were converted to human gene symbols, whatever the organism studied; row order is not kept.

Column: v1.xml-Table_4-Gene
Genes (7): LIFR, ZP3, AMH, GDF9, IGF1, LIF, NOBOX

Column: 10815_2026_3975_MOESM1_ESM.docx-2-Gene
Genes (17): APLN, WFDC2, LDHA, CFAP97D2, GPX2, ALDOA, BNIP3, MUC16, PCDH18, PGK1, SLC32A1, PDZK1IP1, MUC1, LOXL2, MUC20, TNRC6C, RAB25
